Paper: PMC3219589
Gene lists read by software from the paper's tables and supplementary files (Rummagene). Names were converted to human gene symbols, whatever the organism studied; row order is not kept.

Column: 1755-8794-4-74-S1.XLS-Sheet1-Symbol
Caption: expressed genes between ALS patients and healthy controls were determined using LIMMA (pLIMMA < 0.00**1**)  Additional file 1SAM analysis (q < 1%) and LIMMA analysis conducted independently using DS7000. Probe set IDs, gene symbol, GenBank NCBI accession number, fold change (FC) ALS vs. healthy controls, local FDR (q value in %), LIMMA significance p value and q value, and log2 ratios of normalized expression data and gene descriptions are shown. FC >1 signifies higher expression in the ALS group  Click here for file
Genes (196): ABCB7, ACAT1, ACTL6A, ACTR3, ACTR6, AFTPH, AGPAT4, ALOX5AP, AMPD3, ANAPC4, ANTXR2, AP3B1, AP5M1, ARL6IP5, ARMC5, ASCC3, ATF2, ATIC, ATP2C1, ATP5IF1, BLOC1S5, CAPZA1, CCDC14, CCNDBP1, CEP295, CEP57, CLIP4, CLTC, CMSS1, COA3, COMMD3, COPB2, COX14, COX17, COX7C, CRIPT, CTNNBIP1, DAD1, DCP1B, DENND10, DOCK11, DOCK8, DYNLT1, EDEM3, EFR3A, ELMOD2, EMG1, ENDOD1, ENPP4, ERH, ERLIN1, ETFDH, EXOC6, FAM111A, FARSB, FOCAD, FRA10AC1, FUBP1, GBP2, GCA, GFM2, GGPS1, GIMAP4, GOPC, GPR171, GTF2F2, HADH, HSBP1, HSPE1, IBTK, IFI16, IL7R, IRF2BP2, IRS2, ITGB1, KCNQ1, KIFAP3, KLHL9, KTN1, LBR, LSM14A, LSM8, LUC7L2, MAFG, MAGOHB, MAP3K7, MAT2A, MCM3, METAP1, MON2, MRPL20, MRPL3, MRPS18C, MRPS21, MRPS33, MRPS9, MSL3, MTCH2, MTIF3, MTREX, MX2, N4BP2L2, NABP1, NBR1, NDUFA8, NDUFS1, NSF, NSMAF, NUP88, OARD1, OTUD1, PAPOLA, PARP1, PHIP, PIK3C3, PITPNB, PLRG1, POLD3, POLR2B, PPBP, PPCS, PPIA, PPIAL4A, PRPF38A, PSMD7, PTAR1, RAB10, RABGAP1L, RASD1, RBM45, RECQL, REEP5, RESF1, RMDN1, RNF149, RPA1, RPA2, RPL39, RPS26, RTN4IP1, SAMD9, SAMD9L, SERINC3, SERTAD1, SETDB2, SF3A3, SKIC3, SLC25A14, SLC52A2, SLFN11, SMARCAD1, SNAPC2, SNRNP27, SNRPD3, SNX14, SPCS2, SPG11, SRPK1, SRSF1, ST6GAL1, STXBP3, SUGT1, TAF12, TAPT1, TARDBP, TDP2, TDRD7, THOC3, TMEM161B, TMEM208, TNFAIP8, TOX4, TRAF5, TRIM22, TRIP11, TRIP4, TUBB6, UBE4A, UBR1, UBR2, UQCR10, UQCRB, VPS13A, VPS35, WASHC3, WASHC4, WDR3, YIPF1, YOD1, ZC3H11A, ZMAT2, ZNF24, ZNF33A, ZNF385A, ZNF525, ZRANB2

Column: 1755-8794-4-74.pdf-3-b_Symbol
Genes (21): ANAPC4, ASCC3, COPB2, DYNLT1, ENDOD1, FOCAD, GIMAP4, IRS2, MTREX, NSF, PHIP, PLRG1, RESF1, RNF149, SAMD9L, SKIC3, SLFN11, SMARCAD1, TARDBP, TMEM161B, TRIM22

Column: 1755-8794-4-74.pdf-8-b_Symbol
Genes (49): ALS2, APAF1, BAD, BAX, BCL2, BCL2L1, BID, CASP1, CASP3, CASP9, CAT, CCS, CHP2, CYCS, DAXX, DERL1, GPX1, GRIA1, GRIA2, GRIN1, GRIN2A, GRIN2B, GRIN2C, GRIN2D, MAP2K3, MAP2K6, MAP3K5, MAPK11, MAPK12, MAPK13, MAPK14, NEFH, NEFL, NEFM, NOS1, PPP3CA, PPP3CB, PPP3CC, PPP3R1, PPP3R2, PRPH, PRPH2, RAB5A, RAC1, SLC1A2, SOD1, TNF, TNFRSF1A, TNFRSF1B

Column: 1755-8794-4-74.pdf-9-b_Symbol; 1755-8794-4-74.nxml--βSymbol
Caption: expression and time of disease from onset to time of lymphocyte sampling (r = -0.**8**)  Correlation between expression data of differentially expressed UPS genes and ALSFRS-R or disease durationGeneANAPC4SHFM1SUGT1UBR1UBR2
Genes (8): ANAPC4, PSMD7, RNF149, TRIM22, UBE4A, UBR1, UBR2, YOD1
